Gene lists read by software from the paper's tables and supplementary files (Rummagene). Names were converted to human gene symbols, whatever the organism studied; row order is not kept.

Genes (5): CD163, CD86, GAPDH, MRC1, NOS2
Column: aoi-2024-04-242.nxml-Table_S1-Gene

Paper: PMC11441519
